Paper: PMC12822550
Source: Rummagene, which extracts columns of genes from supplementary tables. Genes are given as human symbols even where the study used another organism, and not in the table's order.

Column: NIHMS2137854-supplement-supplementary_material.pdf-2-CD02_cluster
Genes (40): A2M, ACTA2, ACTN4, ADAMTS1, ADGRE5, ADIRF, AEBP1, ATF3, BGN, C1orf198, C3, CCDC80, CCL19, CCN1, CCN2, CD79A, CFH, CITED2, COL1A1, COL1A2, COL3A1, CPE, CTSK, CXCR4, CYBA, DDIT4, DUSP1, EGR1, ELN, FABP4, FMOD, FOS, FOSB, FRZB, GAS1, GREM1, HERPUD1, IGF1, IGFBP7, INMT

Column: NIHMS2137854-supplement-supplementary_material.pdf-2-CD02_cluster_1
Genes (51): A2M, ACTA2, ACTN4, ADAM33, ADAMTS1, ADGRE5, ADIRF, AEBP1, ATF3, BGN, C1orf198, C3, CCDC80, CCN1, CCN2, CFH, CITED2, CLIC4, COL1A1, COL1A2, COL3A1, CPE, CTSK, DUSP1, EGR1, ELN, EMILIN1, ESYT2, FMOD, FOS, FOSB, FRZB, GAS1, GREM1, IGF1, IGFBP7, INMT, LASP1, LBH, LTBP1, LUM, MFGE8, MMP2, MRC2, MYH10, MYLK, NBL1, NNMT, PCDH7, PCOLCE, PDGFRB

Column: NIHMS2137854-supplement-supplementary_material.pdf-2-CD05A_cluster
Genes (48): ADAM28, ADAMDEC1, ADM, AKIRIN2, AKNA, ALOX5, ANKZF1, ANP32E, APOE, ARRB2, CASP8, CCDC71L, CCN1, CD163, CFD, CFH, CHST11, CNTRL, COL23A1, COL3A1, CORO1A, CRACR2A, CRELD2, CXCR4, CYTIP, DDTL, DEFA5, DEFA6, EGFL7, ELN, ERN1, FBN1, FGD2, FOSB, GDF5, GNL3, GPX3, HBA2, HCLS1, HELLS, IER5, IFI16, IKZF1, IL1R1, IL7R, IRAK3, ITGA6, SIRAL2

Column: NIHMS2137854-supplement-supplementary_material.pdf-3-Unnamed_0
Genes (97): H1-10, H1-2, H2AC6, H2AZ2, H2BC11, H3-3A, H6PD, HAAO, HACD4, HAND2, HAS2, HASPIN, HAUS5, HCFC1R1, HDAC5, HELLS, HEXIM1, HGF, HIRIP3, HJURP, HMGB1, HMGB3, HMGCLL1, HMGN2, HMGN3, HMMR, HNMT, HOPX, HOXB7, HOXC8, HPS6, HR, HRCT1, HS6ST1, HSD11B1, HSD17B11, HSPA2, HTR2B, HTRA1, HYAL2, IAH1, IBA57, ICMT, ID1, IER5L, IFITM10, IFT140, IGIP, IL16, IL1RN, IMMP2L, INKA2, INMT, INPP5D, IP6K3, IQCC, IQGAP3, IRAG1, IRF2BPL, IRS1, ITGA3, ITGB8, ITGBL1, JADE1, JUP, KANK2, KCND1, KCND3, KCNH5, KCNH7, KCNK12, KCNN3, KIAA2012, KIF11, KIF15, KIF18A, KIF18B, KIF20A, KIF20B, KIF22, KIF23, KIF24, KIF26B, KIF2C, KIF4A, KIFC1, KLF10, KLF9, KLRF1, KNL1, KSR1, LAMC1, LBH, LDB1, LHFPL1, LHPP, LIG1

Column: NIHMS2137854-supplement-supplementary_material.pdf-3-Unnamed_1
Genes (110): LMNA, LMNB1, LMO3, LMOD1, LNX1, LPAR1, LPAR6, LPCAT3, LRIG3, LRRC17, LRRC32, LRRC57, LRRK1, LRRN4CL, LRRTM2, LSAMP, LTBP4, LUM, LXN, LYNX1, LYRM9, MAB21L2, MAD2L1, MAF, MAMLD1, MAN1B1, MAN1C1, MAOA, MAP3K12, MAPK10, MAPK7, MARVELD1, MASP1, MBLAC1, MCM4, MCM5, MCM7, MEIS1, MELK, MFAP4, MFSD6, MGAT4B, MIB2, MICALL2, MIDN, MINDY1, MKI67, MKS1, MLLT6, MMD, MMP11, MN1, MOB3B, MOSPD3, MRC2, MRGPRF, MROH6, MTARC1, MTARC2, MTCL1, MTURN, MUC1, MUSK, MVP, MXD4, MXRA5, MYH13, MYLK, MYOCD, N4BP3, NAA80, NAALADL1, NACAD, NAPEPLD, NAT14, NAV1, NBL1, NBPF3, NCAPD2, NCAPG, NCAPG2, NCAPH, NDC80, NDN, NDST1, NEGR1, NEIL1, NEIL3, NEK2, NEK6, NEK8, NEXN, NFATC4, NFIA, NFIX, NFYB, NIBAN2, NIPSNAP2, NKD2, NKX2-3, NLGN1, NLGN2, NMNAT2, NNMT, NOTUM, NR2F1, NR2F2, NREP, NRK, TMT1A

Column: NIHMS2137854-supplement-supplementary_material.pdf-3-Unnamed_2
Genes (121): NUDCD2, NUDT3, NUF2, NUMBL, NXN, NYNRIN, OCA2, OCEL1, OIP5, OLFM1, OLFML1, OLFML2A, OLFML2B, OLFML3, OLR1, OMG, OPN3, ORAI3, OSBPL5, OSBPL7, OXCT1, OXER1, P2RY14, PALM, PAMR1, PAPLN, PAQR4, PAQR7, PARPBP, PBK, PBLD, PBX1, PCDH18, PCDH7, PCNA, PCYOX1, PDCD4, PDE1A, PDE5A, PDE7B, PDGFD, PDGFRA, PDGFRB, PDPN, PDZRN3, PDZRN4, PEG10, PHF19, PHLDB1, PHYHD1, PIDD1, PIEZO2, PIK3R3, PIMREG, PINK1, PITX1, PKDCC, PLAT, PLB1, PLCB3, PLCD3, PLCE1, PLD2, PLEC, PLEKHA6, PLEKHG2, PLEKHO2, PLK1, PLK4, PLPP1, PLPP3, PLXNB1, PLXNB2, PMP22, PNMA8B, PODN, PODNL1, POLA1, POLE, POLE2, POLH, POLR3GL, PPFIA4, PPL, PPM1M, PPP1R14A, PPP1R1C, PRC1, PRCD, PRELP, PRKAR2B, PRR11, PRR14, PRR16, PRRT1, PRSS12, PRSS23, PRSS35, PSMB8, PTCH1, PTGDR2, PTGER2, PTGS1, PTK7, PTN, PTPN18, PXK, PXMP4, PYROXD2, RAB11FIP3, RAB31, RAB37, RAB40B, RACGAP1, RARG, RARRES2, RASL10B, RCAN2, RCBTB2, RDH5, RERG

Column: NIHMS2137854-supplement-supplementary_material.pdf-3-Unnamed_3
Genes (117): RFC3, RFC5, RFTN1, RHBDL1, RHOBTB2, RHOBTB3, RHOJ, RIN2, RIPOR3, RMI2, RORB, RPS6KA2, RTL8B, RUNX1T1, RUSC1, RXFP1, S100A3, S100A4, S1PR3, SALL2, SAMD5, SAMHD1, SARM1, SCN1B, SCNN1A, SCUBE1, SDC3, SEC31B, SELENBP1, SELENON, SELENOP, SEMA6A, SENP8, SEPTIN4, SEPTIN8, SEPTIN9, SESN1, SFRP1, SGO2, SH3BGRL, SHC4, SHCBP1, SHISA3, SHROOM3, SIDT2, SIPA1, SIRT3, SIX2, SKA1, SLC16A12, SLC16A4, SLC19A1, SLC1A7, SLC25A12, SLC25A23, SLC2A12, SLC35C1, SLC38A4, SLC40A1, SLC44A1, SLC44A3, SLC4A4, SLC66A3, SLC7A7, SLITRK5, SLITRK6, SMAD3, SMAD6, SMAD9, SMARCD2, SMC2, SMC4, SMIM10, SMPDL3A, SNAP25, SNED1, SNTB2, SOCS2, SOX12, SOX13, SPAAR, SPATA33, SPATA6, SPC24, SPC25, SPIRE2, SPRY1, SPTSSA, SRPX, SRPX2, SSBP2, SSBP3, ST3GAL5, ST8SIA1, STAT6, STING1, STK32B, STMN1, STN1, STOM, STON1, STS, SUFU, SUGCT, SULF2, SVBP, SYNC, SYNPO, SYNPO2, SYP, SYT1, SYTL2, TACC3, TAGLN2, TBXAS1, TCAF2, TCF19

Column: NIHMS2137854-supplement-supplementary_material.pdf-3-Unnamed_4
Genes (109): FAABTP, TCF21, TCF4, TEAD2, TEF, TEK, TELO2, TGFBR2, THRA, TIMP2, TK2, TLCD2, TLE2, TMCO6, TMEM107, TMEM109, TMEM119, TMEM129, TMEM14A, TMEM150C, TMEM240, TMEM37, TMEM44, TMEM51, TMEM52B, TMEM64, TMEM80, TMEM8B, TMEM98, TMOD2, TMSB15A, TMTC4, TMX4, TNFAIP8, TNFRSF11B, TNFRSF19, TNFRSF1A, TNFRSF1B, TNFRSF21, TNS1, TNS2, TNS3, TOB2, TOGARAM2, TOP2A, TOR3A, TOX, TPCN2, TPX2, TRAPPC9, TRIM65, TRIM8, TRIOBP, TRIP13, TRPA1, TRPC3, TSC22D3, TSPAN11, TSPAN12, TSPAN15, TSPAN9, TTC28, TTK, TTLL3, TWIST1, TWSG1, TXNIP, TXNRD2, TXNRD3, TYMS, UACA, UBE2C, UBTF, ULK2, UNC5C, UNC93B1, UQCC3, VAMP5, VASH1, VAT1L, VCAN, VNN2, VWA5A, WDR90, WNT2B, XRCC1, XXYLT1, YPEL3, ZBTB16, ZBTB47, ZC3H7B, ZCCHC24, ZFP36L2, ZFYVE21, ZHX3, ZMAT3, ZMYM3, ZNF185, ZNF362, ZNF385A, ZNF395, ZNF467, ZNF503, ZNF536, ZNF608, ZNF703, ZNF883, ZWILCH, ZWINT

Column: NIHMS2137854-supplement-supplementary_material.pdf-3-Unnamed_5
Genes (122): AAK1, AARS1, ABHD17B, ABHD3, ABHD4, ABL2, ABTB2, ACTR6, ADAMTS6, ADNP2, ADPRHL1, AFTPH, AGTPBP1, AGTR1, AHI1, AHSA1, AIFM2, AKAP17A, AKR1C2, ALAS1, ALKBH3, AMIGO2, AMMECR1L, ANKRD1, ANKRD42, ANXA1, AP4B1, AP5Z1, APOOL, ARAP2, ARG2, ARHGAP26, ARK2N, ARL4C, ARL8A, ASAH2B, ASB1, ASIC3, ATF3, ATG4A, ATMIN, ATP13A3, ATP1B1, ATP2B1, ATP6V0A1, ATP6V0A2, ATP6V0B, ATP6V0D2, ATP6V1B2, ATP6V1C1, ATP6V1G1, ATRNL1, B4GALNT1, BAG3, BANP, BCAS2, BCL10, BCL7A, BEND7, BEX2, BEX4, BHLHA15, BHMT2, BICD1, BIRC3, BLZF1, BMAL2, BMP2, BRF2, BRICD5, BRPF1, BSDC1, BTG3, BTN2A1, BTN2A2, C10orf88, C17orf107, C17orf67, C19orf47, C1orf52, C2CD2L, C3orf52, C6orf141, C6orf62, C8orf88, C9orf72, CA13, CACYBP, CAMSAP1, CAP2, CASP3, CCDC174, CCDC30, CCDC47, CCDC59, CCDC82, CCDC88C, CCDC9, CCL20, CCL26, CCN1, CCN2, CCNE1, CCNK, CCNL1, CCT2, CCT4, CCT6A, CD163L1, CD274, CD40, CD55, CD58, CDCP1, CDH3, CECR2, CENATAC, CEP170B, CEP290, CFAP20, CFAP251, CFAP53

Column: NIHMS2137854-supplement-supplementary_material.pdf-3-Unnamed_6
Genes (123): CGAS, CHD1, CHD7, CHORDC1, CHRNA5, CHST6, CKMT2, CLCF1, CLDN1, CLDN4, CLEC2D, CLIC2, CLINT1, CLU, CMKLR2, CNKSR3, CNNM4, CNST, COG3, COQ10B, COX19, CPEB1, CPEB4, CPNE2, CPNE8, CREB5, CRELD2, CREM, CRY1, CRYAB, CSNK2A1, CSRNP1, CSRP2, CTAGE4, CTH, CTPS1, CWC25, CXADR, CXCL2, CXCL3, CXCL5, CXCL8, CYB5R1, CYB5R4, CYLD, DAP3, DCAF1, DCDC2C, DCLK2, DCP1A, DCUN1D5, DDIT3, DDX21, DDX27, DDX55, DEDD2, DERL3, DGKG, DHDDS, DHX34, DLC1, DNAH14, DNAH17, DNAJA1, DNAJA4, DNAJB1, DNAJB11, DNAJB4, DNAJB9, DNAJC2, DNAJC24, DNAJC3, DNAJC6, DNAL1, DNHD1, DNM1, DNTTIP2, DOCK10, DOLPP1, DOT1L, DPH3, DUS4L, DUSP1, DUSP12, DUSP5, DYNC1I1, DYRK3, E2F3, E2F5, E2F6, EAF1, EAF2, EDN1, EFCAB7, EFL1, EFNB2, EIF1AD, EIF1AY, EIF1B, EIF2AK3, EIF5, ELOVL7, ENTPD7, EPB41, EPDR1, EPHA2, EPHA5, EPS15L1, ERCC8, ERN1, ERO1B, ETV5, EVC2, F2RL2, FAF2, FAM174A, FAM177B, FAM217B, FAM219A, FBXO34, HYCC2, MIMS1, SACK1G

Column: NIHMS2137854-supplement-supplementary_material.pdf-3-Unnamed_7
Genes (120): DRC4, FGF2, FGF5, FGFR1OP2, FICD, FKBP4, FLNB, FLNC, FNBP4, FNDC5, FXR1, GAB2, GABPB1, GABRE, GADD45A, GAN, GARS1, GBE1, GCC1, GCFC2, GCLM, GCNT3, GDAP2, GDF15, GDPD1, GEM, GFM2, GFPT1, GHITM, GID4, GIPR, GJC1, GK, GKAP1, GLA, GLRB, GLRX3, GOLGA6L9, GOLPH3L, GOLT1B, GORAB, GOSR2, GOT1, GPER1, GPN1, GPRASP1, GRPEL2, GSDMB, GTF2B, GTF3C3, GTPBP2, GTPBP4, GUCA1B, GUCY1A2, H2BC15, HBEGF, HCCS, HDAC9, HECW2, HELB, HERPUD1, HES1, HEY1, HGS, HINFP, HK2, HKDC1, HMBOX1, HMGA2, HMOX1, HOXD1, HSD17B7, HSF2, HSP90AA1, HSP90AB1, HSP90B1, HSPA12A, HSPA13, HSPA1A, HSPA1B, HSPA4, HSPA4L, HSPA5, HSPA8, HSPA9, HSPB8, HSPBAP1, HSPD1, HSPE1, HSPH1, HYOU1, ICAM1, IER3, IFRD1, IGF2R, IGHMBP2, IL11, IL12A, IL32, IL4I1, IL6, IL7R, INHBA, INHBB, INO80C, INTU, IPPK, IQCB1, IRAK2, IRGQ, ITPRIP, JKAMP, JMJD1C, JMJD6, KBTBD8, KCMF1, KCNE4, KCNK1, KCNQ5, KCTD5

Column: NIHMS2137854-supplement-supplementary_material.pdf-3-Unnamed_8
Genes (112): KIAA0319, KIF1A, KIF21A, KIZ, KLF2, KLF5, KLF6, KRT34, LAMA1, LARP1B, LARP6, LDAF1, LGALS8, LHFPL2, LIF, LIMS1, LIN52, LMTK2, LONP1, LRIF1, LRP8, LRRC15, LRRC4, LRRC47, LRRC49, LRRFIP1, LRRFIP2, LSG1, LTO1, LTV1, LURAP1L, M6PR, MACO1, MAFF, MAFG, MAGOH, MAK16, MANF, MAP1B, MAP1LC3B, MAP1LC3B2, MAP2, MAP3K9, MAPK8, MAPRE2, MARCHF3, MDM4, ME2, MED10, MED26, MED31, MED8, MET, METTL4, MFSD2A, MIA2, MIA3, MICA, MICB, MIS12, MLLT11, MMP1, MMP10, MOAP1, MOCOS, MOK, MOSMO, MPHOSPH10, MRAS, MREG, MRPL18, MSC, MSTO1, MSX1, MT1A, MT1E, MT1F, MT1G, MT1M, MT1X, MTF1, MTFR1, MTHFD2L, MTRF1, MXD1, MYCT1, MYEF2, NAA25, NAA60, NAF1, NAIF1, NAP1L2, NAV3, NBPF8, NCF2, NDEL1, NECAP1, NEDD4L, NETO1, NFKB2, NFKBIZ, NGDN, NGLY1, NHLH1, NIBAN1, NKX3-1, NOCT, NPAS2, NPC1, NPIPB2, NPIPB4, SLC67A2

Column: NIHMS2137854-supplement-supplementary_material.pdf-3-Unnamed_9
Genes (127): NQO2, NRIP3, NSFL1C, NSRP1, NSUN3, NUCB2, NUDC, NUS1, NXF1, NXPE3, OCLN, ORC3, OSBPL6, OSER1, OSGIN2, OTUD1, OTUD7A, OTULIN, OXNAD1, PACC1, PALM3, PAPOLA, PAPPA2, PBX4, PCDH10, PDIA3, PDIA4, PDLIM5, PGM3, PHACTR1, PHEX, PHKG1, PHLDA1, PIGA, PIK3CD, PIM3, PITHD1, PLA2G4C, PLAA, PLAAT3, PLCXD1, PLD6, PLEK2, PLEKHA3, PLEKHB2, PLIN2, PLK3, PLRG1, PMAIP1, PMS2, PNLIPRP3, PNP, POC5, PODXL, POLR3A, POLR3E, POLR3F, POLR3G, POM121, POM121C, POU5F1, PPID, PPIF, PPP1R15A, PPP1R26, PPP2R2C, PPP3CC, PRDM4, PRELID3A, PRELID3B, PRH1, PRMT5, PSMA3, PSMA4, PSMA6, PSMB2, PSMC1, PSMC4, PSMC6, PSMD11, PSMD12, PSMD13, PSMD14, PSMD2, PSMD3, PSMD6, PSME4, PTAFR, PTER, PTGES3, PTGS2, PTPRB, PTX3, PVR, PYROXD1, QRSL1, RAB33A, RAB3IP, RABGGTB, RAD54L2, RAD9A, RAE1, RALA, RANBP10, RAPGEFL1, RASAL2, RBBP6, RBM15, RBM19, RBM24, RCAN1, RCL1, RELB, RELT, REPS1, RGS7, RHBDD3, RHEBL1, RINT1, RIPK2, RIT1, RND3, RNF144B, RNF149, RNF4, RNF6, RNFT1

Column: NIHMS2137854-supplement-supplementary_material.pdf-3-Unnamed_10
Genes (126): RPS6KA1, RPS6KC1, RRAD, RRAGD, RRP12, RTCA, RUBCN, RUSC2, SAMD4B, SAT1, SCML1, SDAD1, SDE2, SDF2L1, SEC11C, SEC23B, SEC61A2, SELENOI, SELENOK, SELENOS, SENP5, SEPHS2, SERP1, SERPINB8, SESN2, SETD4, SFMBT1, SGCG, SGTB, SH3BP5, SH3BP5L, SH3RF1, SLC10A7, SLC19A2, SLC20A1, SLC22A1, SLC22A15, SLC22A5, SLC25A25, SLC25A33, SLC26A11, SLC2A3, SLC30A1, SLC30A6, SLC31A1, SLC33A1, SLC39A14, SLC3A2, SLC43A3, SLC45A3, SLC45A4, SLC4A1AP, SLC7A1, SLC7A5, SMIM13, SMN1, SMN2, SMO, SNAPC1, SNIP1, SNX10, SOWAHC, SP140, SPATA2, SPATA4, SPATS2, SPHK1, SPIRE1, SPRED3, SPRY4, SPX, SQSTM1, SRP19, SRP54, SS18L1, SSR3, ST3GAL6, STAM2, STARD8, STIP1, STOX2, STRIP2, STX16, STX3, STYK1, SUCO, SUDS3, SUGT1, SULT1C2, SUPT6H, SUPV3L1, SYVN1, TACC2, TAF13, TAF1A, TAGLN3, TANGO2, TATDN1, TBP, TBX3, TCP1, TDG, TDP2, TDRKH, TDRP, TENT4B, TFG, TGFB2, TGIF1, THAP5, THUMPD2, TIRAP, TM6SF1, TMEM154, TMEM33, TMEM38B, TMEM39A, TMEM41B, TNFAIP3, TNFAIP6, TNFRSF10A, TNFRSF10B, TNFSF9, TOP3A, TP53BP2, VMA12

Column: NIHMS2137854-supplement-supplementary_material.pdf-3-Unnamed_11
Genes (95): TPMT, TRAF2, TRAF3, TRIB1, TRIB3, TRIM26, TRMT10A, TSLP, TSPYL2, TTBK2, TTC1, TTC9, TTLL7, TUBA4A, TUBB4A, TUBE1, TUFT1, TVP23B, TVP23C, TXNDC11, TXNL1, TXNL4B, TYW3, UAP1, UBASH3B, UBB, UBC, UBE2O, UBQLN1, UBXN4, UFD1, UFM1, UGCG, ULBP1, ULBP2, ULBP3, ULK4, UNKL, UPP1, USP14, USP36, USP38, USP53, UTP11, VCPKMT, VEGFC, VEZT, VLDLR, VMP1, VPS37A, WBP2, WHRN, XBP1, XIAP, YKT6, YOD1, YRDC, YWHAG, ZBTB49, ZCCHC4, ZCCHC7, ZCCHC8, ZDHHC18, ZFAND2A, ZFAND5, ZNF143, ZNF195, ZNF202, ZNF222, ZNF26, ZNF267, ZNF274, ZNF275, ZNF316, ZNF365, ZNF419, ZNF433, ZNF473, ZNF547, ZNF554, ZNF558, ZNF560, ZNF562, ZNF613, ZNF697, ZNF761, ZNF773, ZNF778, ZNF804A, ZNF823, ZPR1, ZRSR2, ZSCAN20, ZSCAN5A, ZUP1
